Source: Rummagene, which extracts columns of genes from supplementary tables. Genes are given as human symbols even where the study used another organism, and not in the table's order.

Genes (28): BATF2, CCL5, DDX60, HELZ2, IFI27, IFI6, IFIH1, IFIT1, IFIT3, IFITM1, IRF7, IRF9, ISG15, MX1, OAS2, OAS3, OASL, PARP9, REC8, RIGI, RSAD2, SAMD9, SPDYE10, ST20-MTHFS, SYNJ2BP-COX16, TP53TG3F, USP18, XAF1
Column: ADVS-12-2406865-s001.docx-1-Gene_Symbol

Genes (20): ASCL1, CEBPB, CTCF, E2F6, ELF1, ETS1, FOXA2, LMNB1, MAFK, POLR2A, RAD21, RB1, RBL2, RELA, REST, SIN3A, SMAD3, SP1, SPI1, TEAD4
Column: ADVS-12-2406865-s001.docx-2-TF

Paper: PMC11727125
